Paper: PMC9127692
Source: Rummagene, which extracts columns of genes from supplementary tables. Genes are given as human symbols even where the study used another organism, and not in the table's order.

Column: Data_Sheet_1.docx-1-Genes
Caption: Effects of dietary selenium supplementation on the hormone concentration in gilts. Data are expressed as means values and standard error, n = 5. Control, basal diet; Na2SeO3, 0.3 mg Se/kg Na2SeO3; HMSeBA, 0.3 mg Se/kg HMSeBA; LH, luteinizing hormone; FSH, follicle stimulating hormones; E2, Estradiol  Click here for additional data file
Genes (16): CAT GPX1 GPX2 GPX3 GPX4 SCLY SELENOH SELENOO SELENOP SELENOW SEPHS2 SOD1 SOD2 TXN TXNRD1 TXNRD2
